Gene lists read by software from the paper's tables and supplementary files (Rummagene). Names were converted to human gene symbols, whatever the organism studied; row order is not kept.

Genes (1085): VPS50, H3C6, IFNGR1, ARSJ, LARP6, SLC23A1, ZNF675, ZBTB37, SLC25A21, GNPDA2, CEP112, CFB, ABCG2, GAD1, OSBPL8, ZNF146, ROBO1, MOB3B, BPIFA2, S100A8, FAM111B, JAKMIP3, TP73, CPPED1, BCL3, SEMA3B, CSF3R, NFKBIA, AXL, EPB41L4A, BDH1, ZNF253, DNAJB5, PDE2A, PIGR, CNGB1, INO80D, CMPK2, FAM167A, SAMD4A, IL17C, RTKN2, ROCK1, PAX6, GATA5, SORCS2, ZNF780A, IVL, RASGEF1B, NMU, EMP3, CASP8AP2, HOPX, CLK4, BMP3, SUFU, CDHR1, PKDCC, C1orf116, C3, TUBA4A, CCL20, GGT1, CHDH, GNAI1, LAMC2, MANEA, FBXO32, RSAD2, ODAD4, ITGB3, TEX52, PTPN22, LRATD1, CA9, TNFAIP2, NAP1L3, TREM1, KMO, CYSLTR1, ENTREP1, THSD1, STON2, PCBP3, SH3GL3, PFKFB4, MMP3, PNRC1, LRRC55, HEPHL1, TIMP3, UPB1, ARHGAP12, SEPTIN3, BRCA2, THBS1, TENM4, TMEM52B, PSMB10, LTF, ADGRE2, FANCM, SIRPB1, KLK6, IL22RA2, NCALD, FAM86B1, TMEM74B, CPA4, ARAP2, PID1, KCTD12, CHODL, RAET1G, EXOC3L4, ABHD3, NCR3LG1, DDX60, MLPH, SPRY2, EGR1, UTP20, LRP1, BMP7, TSPAN33, FGFR3, GPNMB, ID2, DCBLD2, SHLD2, RFLNB, GSDME, ARID3A, GBP3, ADA, ELAVL2, HNMT, ACHE, ACO1, OTUD1, MAGI1, ANTXR2, GOLM1, GLRB, CACHD1, CDH23, NAV3, H2AC25, PSG5, MYO7A, PDZK1IP1, FGF13, MAPK11, B4GALT4, CLDN4, GPR176, PDLIM5, SLC5A1, SLC2A6, VTCN1, RANBP2, NEIL3, PRSS12, ZNF121, IRF2BPL, ZNF141, KYNU, NGFR, CLTRN, KIFC3, FAM9C, FGG, OLFM4, CES1, TTC9, ANKRD1, KREMEN2, ZNF516, PERM1, GOLGB1, PRR15L, L1CAM, PIK3C2A, PCDHA10, IKBKE, PNN, COL27A1, BICDL1, CNTNAP1, NRG1, ZNF267, ATP13A4, OSBPL6, SYTL4, ITGB8, SLITRK6, ZNF486, NR3C2, STS, PDE1C, RGMA, ARSA, NOX1, TRAF1, FAM171B, MACC1, HLA-DPA1, TH, CXCL5, PARD3B, DLL1, GULP1, ZNF431, ENPP4, DIP2C, TMPRSS11E, BPIFB1, SOWAHB, ZNF248, THOC2, CDH16, VNN2, STK39, CAB39L, PODXL, FCRL2, FADS3, PHF21A, CAPN8, RPS6KA2, ZNF462, ZNF319, PDZD4, PKHD1, ZNF721, TPRG1, SYCP3, TREM2, GPRC5A, FAM131C, SATB1, CYP2J2, CEP135, NECTIN3, DDX60L, PPM1E, RIPOR2, AARD, SLC2A11, SLC1A1, PAPLN, GEM, PADI3, EIF5B, FOSB, SPTB, CXorf58, ZNF443, BEST1, EXOC6, ALDH1A3, LRP12, ZNF107, ARRDC4, CXCL17, LPP, SLC4A4, MOB3A, STAB2, GXYLT1, PRLR, RCBTB2, RCOR2, CEACAM6, OLR1, DNAJB14, REV3L, HNF4G, FRMD3, VASH2, STX19, CFH, ARHGEF39, ZNF28, ODR4, SYBU, SLC43A2, PRR15, EEA1, RFTN1, ZNF518A, SGPP2, SLC1A4, SRFBP1, SOCS1, CYB5R2, COL12A1, ADAMTS15, BDP1, MBOAT1, KRT9, RAB32, SLC6A8, MAK, PGF, EDN2, C1S, PRR5L, ADAM12, MECOM, KRT4, USP45, MAPK8IP2, TXNIP, B3GALT5, PALMD, CEP152, ELAPOR1, MIPOL1, CPVL, SIPA1L2, SRPX, SLC6A11, PLAC8, SOX18, LRRC26, BPIFA1, SCEL, ZDHHC2, SACS, RDH10, AKAP9, IFNLR1, LIX1L, SLC28A3, KLF8, GPX2, RASD2, ZNF701, STXBP3, SPA17, ZNF33A, PIP5K1B, PIWIL4, RP1L1, PPP4R4, TMTC2, MAL2, PTGS1, ZNF100, SLC22A4, ID1, S100A7, NOS3, RNASE1, SAT1, CFAP44, ERP27, KCNK2, ADGRF5, TNFSF11, CDC42EP5, SEMA3E, PI3, ZNF638, BEX4, ACKR3, IL36G, IGFBP6, HSPH1, SLC39A8, VSTM2L, H1-4, COL4A1, PRSS27, GRIK2, TRPM7, APBA1, TMPRSS11D, ACOT11, LMF2, SAA4, FAM3C, OSTM1, MYSM1, VGLL1, CALD1, GPR155, CDC25B, SDK2, KIF21A, RECK, SLC6A20, CLCN5, TMEM200A, FNIP2, MYPN, DNM3, GASK1B, ADGRA2, CCDC80, NDRG1, MYO5B, FBXO2, SERPINB2, ZNF112, PRAME, HSH2D, GTPBP2, DMBT1, CDK14, ADAMTS9, NFE2, CHPT1, PSENEN, MEFV, TLL2, TSPAN12, APH1B, COL17A1, SYDE2, RASA2, CNNM1, SMC5, LOX, OLIG2, ADGRB2, SLC24A3, ZNF624, DNAH17, SMARCA1, LRRN1, NEDD9, ASAH2B, YOD1, CSRP2, NKD1, GRIN1, HSPA1A, ARHGAP18, AADACL3, IFIT1, MARCHF1, PLEKHA7, TMEM161B, TNNT2, ZNF682, KIF5B, FAIM2, ZNF680, ZNF69, NPNT, GLIS3, RIMBP3, C5AR1, WNT4, DHRS13, MN1, LMOD1, SACK1A, CABP4, NAALADL2, ARNT2, TMEM121, KRT5, COL6A2, MTSS1, MBNL3, CDYL2, ANKRD26, TP63, PLXND1, CCDC71L, KIF17, FABP6, KIF26A, LCN2, SERPINE1, ZC3H12A, SMAD6, CEACAM5, EGR2, CCPG1, SLC2A9, FUT9, FUT4, PTPN13, CORO6, COL5A1, PHACTR2, MTURN, LBP, ARHGEF28, DIPK1B, VEGFA, SLC16A9, CDH5, NOG, CCDC9B, LAIR1, IRAK2, ANKRD22, OCLN, RASA1, IER3, PLEK2, PHLDA2, DENND2A, BAHCC1, GRK3, PGLYRP4, MRC2, RASSF4, ADAM23, ZMYND15, MMP12, SERPINB3, CEACAM1, MAGED1, TNIP3, CLK1, WNT6, HES7, SHC2, ZNF718, LACC1, EREG, MGAM2, GLDC, SNED1, EMP1, SLC16A7, DIO1, SYCP2, VNN1, EFNB1, SLAIN1, SERPINA3, NIBAN1, PPM1M, TSPAN8, SFMBT2, B3GNT3, ALDH3A1, KCNMB3, PER2, NREP, NFKBIE, BLZF1, DNAH11, CTSB, KLHDC7A, MAPK10, RNASEH2A, GPRC5D, SYT16, ETNK2, SNAI1, FMO1, LRRC73, CD24, LRRC58, AVEN, EVL, CEBPB, FOXL1, HSD17B2, GPAT3, MEF2C, CPXM1, ARL4D, GLCCI1, SLC15A2, SULT1B1, RASGRP2, CAPS, DENND1B, ESF1, DAPK1, SLAMF7, EFNB2, PSTPIP2, TNF, RHBG, FOS, BATF3, BBC3, KRT13, A2ML1, B4GALNT2, XAGE2, STAMBPL1, ZBTB38, IRAK3, ADGRL2, SMPD3, ARHGDIB, LYPD6B, ERFE, SPINK8, SNX16, IMPA2, GABRP, TRIB1, ISCA2, FGF21, N4BP2, SYNGR3, SELE, EVA1C, PLA2G2F, CNTNAP3C, RTN4RL2, SPP1, NR2F1, RAD51B, DUSP10, LAPTM5, MEIS3, EPS8L1, AP3B2, TNFSF9, IPMK, ERBIN, FADS1, CCN5, INHBE, SLC17A5, UACA, AWAT2, NR1D1, ABCA1, KDR, SIX1, FNDC3A, EXOC3L2, PTAR1, SERPINB4, CLOCK, SEMA5B, PLAGL1, H1-0, NLRP7, NMNAT2, NRSN2, EPGN, SYNPO, ANKRD36C, LGALS9, RASSF8, SLC20A2, GOLGA4, MAP2, GM2A, KCNQ3, MMP13, CACNA1D, THAP9, DGKH, PTAFR, ZNF385A, ATRX, CA12, NIPAL1, ZBTB7C, ZNF429, IGFBP5, SKIC3, KCNJ15, IRX6, ARHGAP29, KCNJ2, FOXF2, C4orf54, CRAT, EVC, MYO6, EN2, SERPINB13, MUC20, TACSTD2, GPATCH4, BCL11A, FGF1, NOL8, FGF19, TOX3, ANKRD29, MGP, KRT14, PLXDC2, GRM4, ZNF644, TYMP, TUT7, GCSAM, CFLAR, ZNF91, GLI1, MAB21L4, ZNF92, NBEA, CCN3, SERPINA5, WASF3, SHROOM2, ARHGEF25, SEMA6B, HRH2, C11orf86, ACOT9, SOCS3, CST6, LIG4, WDR54, INPP4B, CHI3L2, MAP9, FN1, FAM131B, SNAP23, FAM174B, ZNF678, NFATC4, TUSC1, GATA3, FCRLB, JUNB, PLB1, AK7, AKR1C2, JAZF1, TENT5C, MUC16, PPARGC1A, NEMF, SLC43A1, TENM2, ZNF737, EFR3B, STX11, AQP3, ARHGAP45, PFN2, PLXNB2, MCC, CIMAP1B, CDH11, ATP10B, ZNF470, TPR, TFEB, BCLAF1, UCHL1, FOXI3, NTN1, ZNF93, ADGRV1, HTRA1, C2, TDO2, CHD1, SLC9A2, ADAMTS6, LBH, SAA1, SGMS2, MAPK12, SRRM3, CFI, ICAM1, PUM3, STAC2, NBN, GMPR, ZNF736, DUSP9, TRIP11, MT2A, GLYATL2, PIK3CD, PGLYRP3, NKD2, LMCD1, MXI1, GJB2, RTP4, SLC16A5, ADRB2, JMJD1C, PGGT1B, NRP1, ZNF480, CSF2RB, GAS7, SLC2A12, ATP8B4, SPIN4, SLC45A3, MUC3A, WNT10A, ZNF441, ING3, EML1, CPM, S100A7A, SERPINE2, WNT11, USPL1, KNDC1, ECHDC1, ZNF765, TAGLN, IL19, SH2D3C, USO1, BAIAP3, GYPC, DLX3, HPGD, GSTA1, TBX3, SLC16A1, ACTR3B, PANX2, UCN2, CDC25C, FAP, MRPS18C, ITIH6, KLHDC7B, ZNF138, CAMK2D, NDUFA1, MAFB, PLAG1, TMEM270, TRAM1, RIF1, RASEF, GJA1, TGFB1, NR4A2, BNIP3L, CBX4, CILP2, CEBPD, SAMD9L, TMEM117, XDH, DMXL2, ERBB4, LARP7, VPS13C, ITGA5, CXCL11, FOSL2, ZNF43, PPARG, RANBP6, LMO7, ADAMTSL4, ZNF655, CD14, SOX12, CR2, SAMD9, HERC5, OPHN1, PRP4K, GNAO1, MCF2L, EYA1, UBE2E2, JCAD, NUAK2, RASSF9, ZDHHC4, NKX2-1, JUN, FOXI1, AFAP1L2, DGKA, OTUD6B, PADI1, HLX, HYDIN, NT5DC3, CADM1, NALCN, MALL, ZNF493, PLCXD3, FSCN1, HMCN2, PCDHB15, GNA15, USP53, FMO3, DTX2, PNISR, LYST, EGLN3, LOXL2, NEK7, SAA2, RSRP1, CALB2, CD180, S100A3, IL33, C3orf52, RAB36, CHST11, DCN, NRIP3, CYP24A1, NPR3, CDA, METTL15, ZFP14, ZBTB41, ZNF83, FOXN2, SERPINB5, CYP4Z1, ESD, SH3KBP1, SPARC, ZNF254, SYNPO2, S100A12, BTC, BOD1L1, NWD1, BOC, RAB31, FRK, CYP4B1, TM4SF18, EDAR, AGPAT4, CPB1, TCN1, PIK3R1, ZNF708, NIPAL2, C1QTNF1, PDGFRL, IKZF3, SEMA3A, ENC1, IL20RB, SLC4A8, EPDR1, CARD14, FAM229B, FCGBP, ARHGAP6, SHANK3, TPST1, IFIT2, LANCL3, ITGA2, KIF24, SYTL2, NT5E, PRPF18, FAM110B, HOXA13, CRACR2A, IFI44, ADGRG3, FGL1, NRM, NR2F2, DOCK8, IP6K3, TNNI2, TGFA, CYS1, CPNE7, GBP6, IL1B, ANKRD35, PRIM1, RASGRP1, PRDM8, DUSP1, GPR153, S100A9, CPNE4, ZC3H13, PLA2G4E, IFT70A, PIM3, CKB, SORBS2, LPIN1, GCNT4, ATP7A, PRDM16, GFPT2, KSR1, TRIM2, RAB27B, TTC14, MARK1, FGD1, PLS1, PKIB, ADRA1D, RGS2, CLGN, MYT1, TGM1, DLX4, HOXA9, PAPPA, ASB2, TSPAN2, PRSS23, MPP7, MOB1B, MMP2, GPC3, AMPD3, DYRK3, IQGAP2, LY6K, SMIM31, PTPRR, HHAT, IGIP, KIF6, STOM, SLK, INHBC, SPTSSB, CCND1, PER1, GALNT3, TPO, SYT14, TSPAN1, ANO1, FSTL3, FSTL1, LDLRAD4, PIBF1, IL33R, GCM1, C1R, ZDHHC21, SGK1, EXPH5, CITED4, GK, OXTR, PCP4L1, BEX2, SNCG, FAR2, FBXO36, ADAMTS4, ROR1, DYNLT2, DSE, EVX1, DLK2, TNIP1, GRIK3, PPP1R9A, FLRT1, SP6, IL1A, PLIN2, BDNF, ZNF385B, NXPE3, GUCY1A1, SLC8A1, SLC12A2, STAT4, LTBP4
Column: mmc3.xls-sufu_KD_HCC1954_DEGs-Supplementary_Table_2_Differentially_expressed_genes_upon_knockdown_of_SUFU_compared_to_control_in_HCC1954_cells_Related_to_Figure_3
Caption: in a highly significant enrichment of active YAP gene expression signatures (Figure 3A and **Table S2**)  Table S2. Differentially expressed genes upon knockdown of SUFU compared to control in HCC1954 cells, related to Figure 3

Genes (1086): LRRC58, PPM1M, TNIP1, CYSLTR1, PLXNB2, HOXA9, DTX2, ZNF682, KIF21A, SERPINB2, OLIG2, SMPD3, RASSF4, NBEA, CHD1, SLC20A2, SLC5A1, STS, SAMD9, MUC3A, GRK3, CBX4, DAPK1, SLC6A8, KRT5, CPB1, AMPD3, BDH1, ATRX, MEF2C, SYNGR3, TNF, MT2A, AQP3, PPARG, CLK4, JCAD, MAP9, SERPINB5, RAB32, SYBU, KCNQ3, TPR, S100A7, MYPN, KCNJ15, MAGI1, NR2F2, BEX2, DCBLD2, TP63, RCOR2, TNNI2, NUAK2, SERPINA5, FRMD3, SOWAHB, BLZF1, TGFA, CPNE4, MUC20, UCHL1, ZNF486, WNT4, SERPINB3, DMXL2, EYA1, SLC4A4, MALL, S100A12, GNPDA2, DGKA, KRT14, IL36G, OSBPL8, PGLYRP3, CCDC9B, STK39, PRR15, LOX, ZNF680, GASK1B, SEMA3A, H1-0, SLC16A5, SMC5, GATA3, SH2D3C, MBOAT1, C3, ZNF655, ZNF678, CMPK2, RSRP1, SOX12, RHBG, SLC1A1, CABP4, ZNF470, TMEM161B, PDLIM5, SYCP2, RP1L1, TMEM74B, NEDD9, LMOD1, GLDC, NIPAL2, CYP2J2, PAPPA, BMP7, SYTL4, VEGFA, ZNF100, SHLD2, NRSN2, NT5DC3, KRT9, MYO5B, PLB1, ING3, LRRC73, GPR155, HSPH1, KYNU, SLC16A9, EMP1, BCLAF1, STX11, LACC1, NEIL3, RNASEH2A, AVEN, PIBF1, SACS, COL5A1, ZNF480, TENM2, NGFR, MIPOL1, RANBP2, GMPR, IER3, TBX3, SPTSSB, PLXDC2, MGP, SLC12A2, CA12, MYT1, PPP4R4, HPGD, GLRB, APBA1, NAP1L3, PKHD1, NREP, GBP3, PRDM16, CCPG1, PDZD4, CDC42EP5, ABHD3, MAK, CR2, ZNF138, ARHGAP18, VSTM2L, CLDN4, HRH2, LRRN1, LPIN1, TNFSF9, SIRPB1, PDE2A, CLGN, FANCM, CPXM1, SFMBT2, DIO1, SUFU, IMPA2, PPARGC1A, MYO7A, RASGEF1B, FAM174B, BOC, ADAMTS15, CASP8AP2, CD14, SP6, GPAT3, TRIB1, KRT13, EPGN, GPR153, TIMP3, ZNF385A, PRPF18, B3GNT3, BDNF, ERFE, CNGB1, ZBTB37, ATP10B, GJB2, DNAH17, NR3C2, VPS13C, TREM1, ETNK2, ACKR3, H2AC25, ARRDC4, CEP112, SMIM31, DLX3, CEBPD, DMBT1, IFIT2, RIMBP3, DDX60, SLC22A4, ITIH6, CFH, TUSC1, ADAM23, CLOCK, FAM111B, TRIP11, FCRL2, PPM1E, NRG1, THSD1, XAGE2, TMPRSS11D, OLR1, CEP135, STAT4, FAM110B, RANBP6, AKR1C2, DUSP9, TMEM270, GCNT4, NTN1, THBS1, ARSJ, SLC8A1, H1-4, HOPX, EFR3B, PADI3, IVL, DUSP1, SIX1, FSCN1, PHF21A, IKZF3, DOCK8, ASB2, ZNF267, FAM171B, RECK, ANTXR2, EGR1, BPIFB1, MBNL3, OSTM1, SLC15A2, RGS2, GPATCH4, ZNF91, ANKRD29, AKAP9, L1CAM, ZNF708, ZNF146, WASF3, PCBP3, RGMA, AGPAT4, SAT1, ADGRE2, MARK1, LMO7, ZNF765, FGF13, SEMA3B, RIF1, GOLGB1, PLEKHA7, N4BP2, PRLR, PCDHB15, ACO1, PTPN13, LRRC26, TYMP, ZNF107, CDH23, DYRK3, FADS1, MAFB, PHLDA2, ZNF254, JMJD1C, DNAH11, IRAK3, JAZF1, SPP1, EML1, TFEB, ARHGAP6, SOCS3, KNDC1, SORCS2, NOX1, FNDC3A, CSF3R, ZNF253, CPA4, FBXO32, DENND2A, SOX18, ZNF638, EXOC6, CHODL, MLPH, NMU, FGF19, PANX2, ZNF624, FMO1, BEST1, ALDH1A3, SYT14, MAGED1, HSD17B2, EGLN3, ADRB2, AK7, LMCD1, CHST11, CPPED1, GFPT2, ID1, FGD1, HHAT, ZNF701, S100A9, ZNF33A, LBH, SULT1B1, CNNM1, ARL4D, IL33, COL17A1, TRPM7, GPC3, ZNF112, KCNJ2, FOS, PNISR, PRIM1, TLL2, KIF5B, RTKN2, ODAD4, FAM167A, ADRA1D, ZDHHC2, CRACR2A, IPMK, PLA2G4E, TRIM2, PSTPIP2, MCC, ZNF92, PTPN22, FAIM2, MAL2, NWD1, GNAI1, REV3L, IL22RA2, PDGFRL, PRSS12, KIFC3, C4orf54, PRAME, GRM4, PADI1, HEPHL1, SLC6A11, ARHGDIB, CHPT1, RNASE1, ADAMTS4, SLC9A2, CCN5, STON2, GRIK2, HTRA1, SGPP2, SATB1, NEMF, ADAMTSL4, UCN2, ZFP14, SRFBP1, OCLN, UPB1, ADAMTS9, RIPOR2, RCBTB2, BAIAP3, PI3, ZNF43, PSENEN, SHANK3, ARNT2, SEMA3E, BCL3, TSPAN1, FAM3C, GLCCI1, NDUFA1, ANKRD1, BOD1L1, SLC17A5, CIMAP1B, STAC2, PRP4K, RAD51B, LARP6, ZNF644, NKD2, LRRC55, DYNLT2, SPA17, FABP6, ZNF780A, ACTR3B, MYO6, ZDHHC4, PSG5, SERPINB13, PLCXD3, FSTL3, PRR5L, ASAH2B, IRAK2, IP6K3, CILP2, RASGRP1, TTC9, NPR3, IL33R, TM4SF18, ZNF441, BTC, GLYATL2, MYSM1, HOXA13, ZNF431, FAM131B, TSPAN12, SHROOM2, CXCL17, GOLM1, SLC6A20, WNT10A, MRC2, VPS50, FSTL1, CDHR1, LDLRAD4, CA9, GGT1, LYPD6B, TAGLN, IL1A, TREM2, PLS1, CRAT, HLX, ZNF121, WNT6, MMP13, HES7, EXPH5, CARD14, SLAIN1, ATP7A, ARID3A, TACSTD2, RASGRP2, EDAR, CEACAM1, PCP4L1, COL12A1, SEMA6B, SLC16A1, KLHDC7A, USP53, CADM1, LMF2, MRPS18C, NFE2, OTUD1, SPTB, NOS3, PKIB, MAB21L4, ZNF248, FLRT1, FADS3, KIF6, CDH16, PNRC1, TSPAN8, MAPK11, EIF5B, PUM3, CALB2, MACC1, FNIP2, CSRP2, CDH5, KSR1, METTL15, ANKRD36C, IFNGR1, VASH2, ITGA5, FUT9, SLC28A3, NEK7, NR2F1, PRDM8, TGFB1, TMEM121, GBP6, PER1, GAD1, NCALD, CCDC71L, KCTD12, MTURN, ZBTB41, CYP24A1, CDC25B, B4GALT4, GPRC5D, SYNPO2, IFT70A, ACOT9, CLTRN, NFKBIE, LBP, SAMD4A, ZNF141, HLA-DPA1, NDRG1, BAHCC1, GEM, DGKH, TPO, ADA, FBXO2, ISCA2, GULP1, GPR176, ITGB3, ZNF319, LGALS9, EFNB1, HNMT, MAPK8IP2, GXYLT1, SERPINB4, EVC, SLC2A12, VNN1, ARHGAP12, IRF2BPL, TTC14, S100A8, ECHDC1, ADGRL2, LAIR1, MARCHF1, NALCN, IFI44, UTP20, ARHGAP45, GNA15, ZNF718, ASB3, TENT5C, CPM, RASD2, TSPAN33, PGLYRP4, RDH10, ZNF737, RAB36, CYP4Z1, LRATD1, SYNPO, SLC24A3, JAKMIP3, SYCP3, ANKRD35, BPIFA2, FGL1, RTN4RL2, RAB31, ADAM12, ARAP2, ADGRB2, ITGA2, TSPAN2, ROBO1, GPNMB, GRIN1, OPHN1, ELAPOR1, NIPAL1, HERC5, GYPC, PTPRR, DNM3, FCGBP, GSTA1, FCRLB, GATA5, ENPP4, SIPA1L2, GPX2, CCL20, C5AR1, CYP2B6, TMEM117, LCN2, EN2, PDE1C, FAP, PFKFB4, PIWIL4, KRT4, TMEM200A, SLK, BMP3, IL19, ZNF675, RAET1G, SHC2, TPRG1, EFNB2, S100A7A, TRAF1, LANCL3, LPP, ZNF385B, SAA1, VTCN1, IFNLR1, SKIC3, DNAJB5, NT5E, SOCS1, MEFV, C3orf52, IGFBP5, NAV3, RASA2, KLF8, TP73, SAA2, PTGS1, GRIK3, TNFAIP2, PHACTR2, TNFSF11, RFLNB, PLXND1, ID2, PGF, CXorf58, LTF, DLL1, CLK1, ANKRD26, PID1, GTPBP2, FGF1, THOC2, ENTREP1, MPP7, GALNT3, LRP12, ZC3H12A, CORO6, CFB, NOL8, ADAMTS6, APH1B, ZNF69, EPS8L1, HYDIN, FAM9C, SERPINE2, EEA1, PIGR, PALMD, ROCK1, BBC3, CFLAR, PTAFR, MANEA, PERM1, C1orf116, C1S, SNCG, SLAMF7, LYST, PRR15L, HSPA1A, SRPX, KDR, ADGRF5, FUT4, CAPS, OXTR, TPST1, ENC1, CES1, ALDH3A1, IGIP, CACHD1, ARHGEF25, PARD3B, SEMA5B, VNN2, ERBIN, KLHDC7B, STOM, KLK6, MECOM, SMAD6, FOXL1, SH3GL3, SLITRK6, ZNF736, CDH11, CST6, CSF2RB, WNT11, GLI1, DLK2, GCSAM, DSE, GSDME, CNTNAP3C, NRP1, UACA, SELE, A2ML1, SYTL2, MAP2, ATP8B4, KREMEN2, ACHE, BICDL1, INHBE, AADACL3, EGR2, BDP1, B4GALNT2, MEIS3, LTBP4, ROR1, ZNF28, ARSA, FGFR3, ZNF443, AWAT2, RASSF8, MUC16, BRCA2, DUSP10, SLC45A3, IKBKE, ANO1, GOLGA4, PODXL, PAPLN, SLC23A1, OSBPL6, CYB5R2, EVX1, BATF3, SPRY2, FOSB, AARD, CNTNAP1, EREG, SYDE2, TXNIP, KCNK2, DDX60L, TCN1, RASA1, PSMB10, USP45, ZNF516, EVA1C, PIK3C2A, HMCN2, DLX4, RASSF9, TEX52, GAS7, MOB3B, CXCL11, RASEF, SORBS2, INPP4B, PCDHA10, FMO3, ATP13A4, SERPINA3, ERBB4, SLC2A11, NAALADL2, ICAM1, ZNF462, ARHGEF39, CCND1, SGK1, CEBPB, ELAVL2, USO1, CCDC80, SLC2A9, ZMYND15, NPNT, EXOC3L4, CTSB, MXI1, BEX4, GCM1, CEACAM6, CD24, SLC16A7, JUNB, DCN, PIK3CD, MMP2, SDK2, ZNF493, OLFM4, FOXF2, PLAGL1, NBN, H3C6, CFI, TOX3, LIX1L, ESD, TUT7, EXOC3L2, TH, PGGT1B, MOB1B, TDO2, SMARCA1, TNIP3, CLCN5, MCF2L, NMNAT2, IL1B, ITGB8, C11orf86, MOB3A, CD180, AXL, MN1, NLRP7, STXBP3, TMTC2, HNF4G, GK, SLC43A1, SNX16, CEP152, RPS6KA2, BCL11A, SLC39A8, COL27A1, CDK14, LY6K, MAPK12, ESF1, CPVL, PRSS27, SPINK8, KIF17, TMEM52B, NRIP3, ZNF93, RAB27B, GPRC5A, LRP1, FGF21, UBE2E2, COL4A1, CHI3L2, NCR3LG1, FBXO36, CKB, IFIT1, SGMS2, ZBTB7C, CDYL2, CACNA1D, SLC1A4, STX19, SLC4A8, ADGRA2, C2, GM2A, KCNMB3, EPDR1, CALD1, OTUD6B, FRK, ZDHHC21, TRAM1, NR1D1, FOXI1, PFN2, ADGRG3, TUBA4A, WDR54, ZBTB38, CPNE7, GNAO1, CXCL5, IL20RB, GJA1, CAB39L, RFTN1, MMP12, PNN, NKX2-1, ADGRV1, NXPE3, SNAI1, SLC2A6, IL17C, TENM4, SPIN4, FOXN2, CAMK2D, CFAP44, ANKRD22, PIM3, C1QTNF1, TMPRSS11E, PKDCC, DNAJB14, SLC43A2, LAMC2, PER2, NECTIN3, STAMBPL1, SAMD9L, DHRS13, PRSS23, ZC3H13, FAM86B1, ARHGAP29, EDN2, YOD1, HSH2D, AP3B2, SPARC, DENND1B, KIF26A, EPB41L4A, NIBAN1, SRRM3, SYT16, VGLL1, INHBC, AFAP1L2, MGAM2, TNNT2, PLAG1, CHDH, THAP9, PLA2G2F, INO80D, ZNF721, FAR2, SCEL, SEPTIN3, MTSS1, USPL1, ABCA1, SACK1A, JUN, BPIFA1, BNIP3L, FN1, GLIS3, ZNF83, FAM229B, RSAD2, PDZK1IP1, SAA4, C1R, NKD1, IGFBP6, S100A3, CYS1, DIP2C, LARP7, EMP3, NFKBIA, SNAP23, PPP1R9A, SERPINE1, EVL, DIPK1B, PTAR1, STAB2, NFATC4, SLC25A21, LAPTM5, NRM, IQGAP2, CDA, SH3KBP1, ODR4, IRX6, XDH, LOXL2, GABRP, RTP4, PIK3R1, COL6A2, FOSL2, ACOT11, CEACAM5, ABCG2, NR4A2, PAX6, CYP4B1, LIG4, MMP3, KIF24, ARHGEF28, PIP5K1B, NOG, CITED4, CAPN8, ERP27, SNED1, CDC25C, MAPK10, TGM1, PLIN2, PLEK2, ZNF429, FAM131C, PLAC8, FGG, FOXI3, GUCY1A1, ZNF518A, KMO, B3GALT5
Column: mmc3.xls-sufu_KD_HCC1954_DEGs-Unnamed_2

Genes (49): ACSL4, TCHH, FOXD1, HNRNPA1L2, DPP4, TMPRSS4, ARHGEF37, NNMT, ENTREP1, MMP12, KL, GABRP, GLYATL2, RSPH4A, UNC5A, THBD, GPM6B, GCNT7, ETV5, TCEA3, B4GALNT4, GLDN, KCTD12, CYP4F3, OLFM4, RADX, EYA2, ABHD14A, MMP13, SLC7A2, ACTA1, FOSB, SORCS2, BMP2, SIMC1, SOX30, PTK7, PRSS23, ALDH1A1, KRT9, RHBDL3, KLHDC9, GSTP1, COL5A2, TNIK, SUFU, PTH1R, DNAJA4, CCDC177
Column: mmc2.xls-sufu_OE_SKBR3_DESeq2_DEGs-Supplementary_Table_1_Differentially_expressed_genes_upon_overexpression_of_SUFU_compared_to_control_in_SK-BR-3_cells_Related_to_Figure_2
Caption: SUFU-overexpressing SK-BR-3 cells (GEO accession number: GSE188806) and found 53 differentially expressed genes (oeSUFU-DE-Gs) (**Table S1**)  Table S1. Differentially expressed genes upon overexpression of SUFU compared to control in SK-BR-3 cells, related to Figure 2

Genes (50): CCDC177, ENTREP1, GLDN, SUFU, ABHD14A, OLFM4, BMP2, FOXD1, DPP4, THBD, SORCS2, FOSB, GLYATL2, UNC5A, EYA2, COL5A2, SLC7A2, GCNT7, GABRP, PRSS23, KRT9, ACSL4, KL, TCHH, MMP13, TMPRSS4, KCTD12, ALDH1A1, KLHDC9, SIMC1, SOX30, B4GALNT4, PTK7, RHBDL3, TARP, NNMT, ACTA1, ARHGEF37, RADX, CYP4F3, RSPH4A, TNIK, ETV5, HNRNPA1L2, MMP12, TCEA3, GSTP1, PTH1R, DNAJA4, GPM6B
Column: mmc2.xls-sufu_OE_SKBR3_DESeq2_DEGs-Unnamed_2

Paper: PMC9253713
